Paper: PMC6433272
Source: Rummagene, which extracts columns of genes from supplementary tables. Genes are given as human symbols even where the study used another organism, and not in the table's order.

Column: pone.0211898.s005.xlsx-Plan1-ID
Caption: orthologous similarities, including 89 genes differently methylated that exhibited p-value<0.01 between the study groups (**S5 Table**)  Genes that showed homologous and orthologous similarities (p-value<0.05).(XLSX)  Click here for additional data file
Genes (521): HRH3, ICOSLG, ELAVL3, FARP1, MYL6, ONECUT1, ALPI, ASB8, ALG13, SNRNP35, CLCN5, CARD11, FGF6, SLC39A3, KIAA0232, INPP5D, ATP8B3, CEACAM16, UGGT2, TRMT61A, OBSL1, NTM, APLP1, RAPGEF6, NKX6-2, RYR1, AATF, TLX1, ARMH4, EBF4, DCAF15, JUP, LAMA5, RASGRF2, LRRC8E, ALDH16A1, SORCS3, PRDM8, FDXR, MEGF11, IPO8, ELOVL5, SOX3, ARHGEF7, MMEL1, CLDN7, DIPK2B, SLC8A2, CENPV, TPI1, ERN1, DUSP21, ERICH1, RTKN2, HOXA6, BCOR, TMEM196, GRB7, ARG2, CNRIP1, PRAF2, ZSCAN1, RRAS2, FZD1, YWHAG, SLC5A10, CACNB2, SNX9, MED17, ESRP1, FGF22, DDX3X, YTHDC1, GBGT1, PIK3AP1, PAX2, NAAA, PIGV, IGSF21, TBC1D16, BCL7B, STMN3, RUNX1, LLGL2, MLLT1, EVPL, ATOX1, ANXA11, EPHA2, SERPINB8, RBBP6, HYOU1, CKB, SHANK2, LTO1, ANKRD11, PNKD, ST14, ABHD8, TLCD2, PLXNC1, MECP2, PSMB3, CNOT2, CACNA1A, NDRG1, TBX2, RCAN1, PSME1, PPM1E, BCAS3, HK2, AGPAT1, BRSK1, GATA3, SH3TC1, KCNN1, NCOA2, NEU1, SACK1H, RASGRF1, GRN, TRAPPC9, LRFN1, CDKL2, L3MBTL4, DOK2, LYST, SNX32, PRRG4, NACC2, CUX2, PDRG1, CAMLG, EXOSC4, GJD2, SULT2B1, OTUD5, SPEG, ANKRD24, PPP1R13L, LTA, WDR90, LRFN3, GIPC1, ZFAT, BTBD2, WNT6, SPATA2, SYT7, CACNB1, GABARAPL2, ATP11A, ZFHX3, FICD, TRPC3, P2RY6, SFXN4, CABLES2, DENND4A, PPT2, NTSR2, SCRT1, BAG2, GAA, GPC6, DUSP2, CHD5, PCNA, NOD1, STEAP3, GABRB2, ARL1, NR4A3, LSM7, POLR1F, ABTB2, DHH, MAD1L1, FAM120C, PDK4, TRIB3, NDUFS4, NFIL3, DAGLA, MYBBP1A, FAM117B, ZDHHC14, SLCO5A1, ALKBH2, NEURL4, GALNTL6, FOXP4, KCNMB4, ZDHHC16, ETV7, MORC4, WSB1, B3GALT4, TRIM62, ALDH4A1, BTBD18, VEGFA, DCP1B, SRRT, IFFO2, ATP6V0A4, HERC2, PIP5K1C, KDM5B, LMAN2, TYK2, NAV2, DLL4, GPA33, VAX1, ELMOD1, RANBP3, DUSP5, BLTP3B, TRAF4, RFX1, ZFP64, VPS37C, MSX1, COL12A1, MCM10, ITPR1, SLC6A18, TCF25, ZFPM1, SLC7A8, PEX26, KCND1, DDAH2, B4GALT1, LRP1, SACK1F, MX1, SLC22A23, FLYWCH1, WWP2, LRP6, MIER1, MRPS14, MAFF, ARL10, GPR176, VIM, NEFL, KIFC3, LCORL, CCR10, RHCG, RNF122, LRRC20, BRWD3, ANKRD10, SBNO2, BDNF, MARCHF11, MUC5B, CUX1, EBF3, STAG2, MEN1, GSX2, PRKAG2, PLD5, SP3, C14orf180, TXLNA, RPF1, CHPF2, TRAPPC3, CNPY1, TENT5C, ACOX3, THAP7, C1QL4, AP1M2, NLGN2, NICOL1, CPEB4, PATL1, MPRIP, THOC5, ULK2, NF2, DPH1, GATA2, TMEM11, KCNH2, ARVCF, ACOT7, SYNCRIP, SERINC5, FZD2, MTRF1, RCSD1, TNFSF11, TULP4, CCDC124, ANKRD13B, CYGB, PTPRN2, FGFR2, RNF220, KLF10, WNT3A, EHMT2, NHSL3, JUNB, HNRNPF, ARHGAP27, DNAJC21, RPTOR, ZNF711, RPH3A, C17orf58, KDM4B, GABBR1, ZCCHC24, ETFB, ERBB3, RNH1, TBPL2, PAIP2B, PGM2L1, ZNF862, SYPL2, RBM20, JAG2, SOX18, FUZ, DGCR6, ATOH1, SP6, KLF4, MXRA8, NEURL1B, LY6H, NEUROG3, LRBA, PCSK6, ARF3, CBX2, PRDX4, NAP1L4, TRIL, KCNN2, ZBTB12, PABIR2, PTF1A, ATG16L2, KCNT1, EIF2B5, ESD, ME1, VSTM2L, KCTD11, CEBPD, NRK, SRP9, GRB10, ESYT2, ANKRD9, RADIL, SLC17A7, SLC24A3, HNRNPA0, FBRSL1, TAF5, MYBPC3, GGN, TGFB3, STARD3, MAEA, CHST2, AMPD3, FLII, SYNGAP1, LIMCH1, GEMIN5, KCNA1, ARHGEF10L, CPLANE1, NOTCH3, TIPIN, FBXO46, CAPN11, OCA2, AP2A2, MIDN, DIO1, DIRAS1, CT45A6, RLF, TIRAP, TNXB, SNCAIP, SLC29A4, NUP42, SNAP91, S100A13, EMX1, CLCA4, GOLGA8B, ZBTB2, ME2, CLEC16A, GPR6, C6orf136, IGDCC3, CCKAR, PPP1CB, EHD2, SLC4A2, EVX1, ATP8A2, RAB11FIP5, SGTA, PACSIN3, CACNA1H, LOXL1, KCNJ6, ID3, PDE2A, KIF5C, ROGDI, FAM168A, SACK1B, IGHMBP2, TP73, ZAP70, EFNA3, JPH4, SLC43A2, FERMT3, RBP7, CD276, MGAT1, VIPR1, TBCEL, H1-2, TMEM151A, FAM184B, CHLSN, PRKCZ, ZC3H8, KCNIP4, KRT83, GOLPH3, ARHGAP12, SEPTIN3, CAND2, GLI1, GNAQ, LZTR1, NXPH4, ARX, FGF8, WIPF3, SPTBN2, NKD2, FCSK, ELMO2, SHROOM4, KRT7, ADORA1, GTF2H4, AKAP19, SKIC2, HOXA2, SLCO4A1, PDCD2L, ELK1, ITPKB, PNPLA8, DNM1L, HLA-DQB2, B4GALNT4, TRIM58, PRDM16, TSC1, FCGBP, DHX37, KCNK3, RPRD1A, WDR88, NCLN, DLG2, WSCD2, TAF3, PDK1, SPRY1, PPM1D, SNX15, RNPEPL1, ST8SIA1, IRX5, FBXO5, CDK11B, SLC39A10, HOXA3, TRIM27, FRMD4A, ST6GALNAC3, MAPK4, DNAJC11, CDK5, PHKA2, RWDD2B, SLC6A2, RUNX3, TMEM50A, ZBTB16, UNC13A, TSHZ3, MMP28, NHERF1

Column: pone.0211898.s004.xlsx-Plan1-ID
Caption: variation of Beta score across the groups, corresponding to 748 genes (p-value<0.05) (S3 and **S4**)  Genes contained in regions with high variation of Beta score across the groups (p-value<0.05).(XLSX)  Click here for additional data file
Genes (385): ARL10, CHST2, FGF22, SOX18, ABCF3, MYBPC3, ARVCF, LRFN3, ARX, SOX3, WNT6, PPP1R2, TENT5C, MUC5B, PPM1D, CARD11, ATOX1, HOXA2, TBC1D16, FZD2, VIPR1, ERICH1, PLD5, FCGBP, MXRA8, PRKAG2, ANKRD9, VILL, B3GALT4, TINCR, CCDC184, BRSK1, PDRG1, UNC13A, RAN, SRSF7, LRP1, IQSEC1, SNX32, KCNT1, HRH3, RWDD2B, SLC6A2, CDKL2, NEURL1, ATP8A2, HLA-DQB2, EPG5, RBSN, NEUROG3, AMPD3, DHX37, ST14, FLII, OBSL1, IGHMBP2, PGM2L1, TBPL2, CEBPD, ZNF229, RADIL, NHERF1, FUZ, KIF5C, SPEG, DOK2, ESYT2, CHPF2, ECI1, PIGV, MLLT1, TRMT61A, PPM1E, SLC38A8, ATG16L2, SYT7, SLC8A2, ANKRD11, H1-2, TLX1, SF3B6, ASB8, TRIL, RPL11, ARG2, ZSCAN1, SNX9, RNF220, TAF3, ICOSLG, FZD1, KCND1, BRINP2, JUNB, DPH1, L3MBTL4, ME1, TCF25, VPS37C, ANKRD24, SKIC2, SLC24A3, SMIM3, SH3TC1, PDCD2L, SKOR1, KCNIP4, CLDN7, NRK, RASGRF2, CHD5, ERN1, TAF5, TRIM62, AP5S1, EPHA2, GRB10, HNRNPA0, BRAT1, SACK1F, CKB, NOTCH3, KCNMB4, TIPIN, TCAF1, SLC22A23, LRBA, PLXNC1, ZNF691, EFNA3, BTBD2, KLF4, NCLN, KDM4B, TRAF4, KRT7, HK2, VSTM2L, ZBTB2, B4GALNT4, RIPOR1, RAB11FIP5, FGF6, NAP1L4, ZNF711, ITPKB, NTM, TRIB3, DIPK2B, MARCHF11, TBCD, ABTB2, SAMTOR, CD81, ST8SIA1, AP1M2, SORCS3, MIS18A, FAM234A, ZFPM1, B4GALT1, BAG2, KCNK3, SACK1B, DUSP21, GOLGA8B, MROH6, STMN3, GALNTL6, DLG2, MEGF11, CARMIL2, ABHD8, WSCD2, NHSL3, ANKRD13B, CNOT2, KCNN2, TSHZ3, DIRAS1, WDR88, CUX2, PRAF2, TMEM151A, ELOVL5, LRFN1, ZNF423, HFE, GJD2, CABLES2, CCKAR, FBRSL1, WDR90, NKD2, RLF, DUSP2, RHCG, RAB7A, CNPY1, AMER1, BCL7B, RNF122, NXPH4, ZNF202, FICD, DDAH2, NOD1, SHANK2, ANKRD10, SP6, NEU1, GRK2, DMRTA2, SGTA, TENM4, SYNGAP1, GAREM2, NFIL3, IFFO2, CYGB, LAMA5, FEZF2, MRPS14, BAP1, UBE3D, PRDX4, ACOT7, OCA2, DCAF15, BEAN1, PATL1, SPX, ATOH8, TPSD1, SNCAIP, ETV7, ATP8B3, TCHH, RFX1, RPF1, ETFB, ZBTB12, RBP7, TENT4A, ARHGAP12, GABARAPL2, BTBD18, EBF3, AP2A2, GNG7, PDK1, CPLANE1, NAV2, NLGN2, POLR1F, SACK1H, MYOM2, PRRG4, NACC2, KCNC3, GOLGA3, ESD, EBF4, MMEL1, ONECUT1, PSMB3, TYK2, SLC43A2, DNAJC11, OSER1, KLF10, KCNA1, FAM184B, GPR6, WNT5A, PHKA2, NDUFS4, MTERF1, FAM117B, WNT3A, MCM2, TXLNA, TELO2, MICA, GGN, ROGDI, MIS18BP1, CATSPERQ, C1QL4, FBXO46, TRAPPC3, SPATA2, PIK3AP1, DTX1, TRIM27, SFSWAP, KCTD11, ZNF862, PIP5K1C, GOLPH3, EVX1, TBX2, RBM20, DUSP5, ARMH4, HOXA6, RTKN2, LYRM9, LSM7, ATOH1, ALPI, MECOM, MIDN, ARHGEF10L, WIPF3, IPO8, DHH, RPRD1A, CEACAM16, RAB43, NTSR2, KMT5A, CLEC16A, GNAQ, FAM120C, C14orf180, SCRT1, IRX5, ARL1, TMEM196, EVPL, PDK4, TAB2, SLCO4A1, GSX2, PRDM9, SFXN4, SYPL2, SERINC5, KCNN1, CAMLG, CENPV, PRDM6, FCSK, NACA2, MAPK4, NKX6-2, PTF1A, TNXB, PNPLA8, GPA33, DAGLA, PAIP2B, FAM168A, TLX3, TMEM50A, CAPN11, COL7A1, KRT83, CT45A6, SPTBN2, HERC2, CPEB4, SLC17A7, OR8U8, YWHAG, SLC7A8, ZCCHC24, NEURL1B, LTO1, LOXL1, ASIC2, GEMIN5, R3HDM4, PACSIN3, NCOA2, SLC6A18, VIM, LRRC8E, LRP6, MMP28, CCR10, RNPEPL1, FRMD4A, TGFB3
